Paper: PMC11189467
Source: Rummagene, which extracts columns of genes from supplementary tables. Genes are given as human symbols even where the study used another organism, and not in the table's order.

Column: 41467_2024_49573_MOESM3_ESM.xlsx-A3SS-Splicing_Events_Affected_by_SmD2_Knockdown_in_rMAT_Analysis_Alternative_3_Splice_Site_A3SS_two-sided_likelihood_ratio_tests
Genes (1116): ABCA5, ABCA7, ABCB7, ABCC5, ABCF2, ABCF3, ABHD14B, ACADVL, ACAP3, ACBD4, ACLY, ACSL4, ADAM15, ADAMTSL4, ADCY3, ADGRB2, ADSL, ADSS1, AEBP2, AGFG1, AGO3, AHDC1, AIRIM, AJUBA, AKIP1, AKR1A1, ALAD, ALDOA, ALKBH2, AMDHD2, AMPD2, ANAPC15, ANAPC5, ANKIB1, ANKRD11, ANKRD13B, ANKRD13C, ANKRD42, ANKS3, AP1B1, AP2S1, APEH, APH1A, APRT, ARAF, ARFGAP1, ARFGAP2, ARFIP2, ARFRP1, ARHGEF18, ARHGEF40, ARID5A, ARL16, ARL6IP4, ARMC5, ARMC8, ARNT, ARPC2, ARRB2, ARRDC1, ASDURF, ASL, ASPSCR1, ASRGL1, ATAD3B, ATF1, ATF5, ATG13, ATM, ATP11A, ATP11B, ATP2A2, ATP2C1, ATP5F1D, ATP5IF1, ATP6V0A1, ATP6V0B, ATXN2L, ATXN7L3, AURKAIP1, AURKB, AZIN1, B3GAT3, B4GALNT1, B4GALT3, BACC1, BAIAP2, BAK1, BAP1, BAX, BBS4, BBS7, BCKDK, BCL9L, BCLAF1, BCOR, BEX3, BHLHE40, BICD1, BIRC6, BIRC7, BLTP2, BMAL1, BOLA1, BOLA2-SMG1P6, BRAT1, BRD3, BRD8, BRD9, BRMS1, BRPF1, BRSK2, BTN2A1, BTN2A2, BTN3A1, BUB3, BUD31, C12orf57, C18orf21, C19orf47, C1QTNF6, C21orf58, C2CD5, C5orf22, C5orf24, CABIN1, CACNB3, CAD, CALCOCO1, CALHM2, CAMKK2, CAMSAP2, CAPN15, CASP8, CAV1, CBARP, CBX7, CC2D1A, CCDC125, CCDC163, CCDC24, CCDC51, CCDC88A, CCDC88B, CCN5, CCNDBP1, CCNL1, CCNL2, CCNQ, CDC25B, CDC37, CDC42BPG, CDC7, CDCA2, CDK11A, CDK13, CDK20, CDK5RAP1, CDKN1C, CDV3, CEBPZOS, CELF1, CENPE, CENPK, CENPM, CENPT, CEP192, CEP295, CEP44, CEP70, CEP95, CERS2, CFLAR, CHCHD7, CHD1L, CHD4, CHD6, CHD9, CHFR, CHN1, CHRD, CHTF18, CHURC1, CIAO1, CIB1, CIB2, CIC, CIP2A, CIRBP, CKLF, CLASP2, CLASRP, CLCC1, CLDN7, CLINT1, CLSTN3, CMTM1, CMTM3, CNN2, CNOT10, CNOT2, CNTROB, COBL, COL9A3, COMMD4, COMT, COPA, COPS3, COPS7A, COQ6, COX20, CPSF4, CRACR2B, CRIP2, CRTC2, CSF1, CSNK1G1, CSNK1G2, CSTPP1, CTC1, CTDSPL, CTU2, CUL9, CUTA, CXorf38, CYB5R2, CYC1, CYLD, DAZAP1, DBNL, DCAF1, DCAF11, DCAF16, DCAF4, DCTN5, DDHD2, DDIT3, DDX11, DDX39B, DDX41, DDX42, DDX55, DEF8, DELE1, DEPDC5, DESI2, DGKZ, DHDDS, DHX8, DIO2, DIP2A, DISP1, DMAP1, DNAH17, DNAJB2, DNAJC2, DNAJC4, DNHD1, DOCK5, DOCK9, DOT1L, DPP7, DPY19L4, DRC4, DRC8, DROSHA, DTNBP1, DTX3, DUSP22, DVL3, DXO, DYM, E4F1, ECI2, ECM1, EDF1, EEF1B2, EEIG1, EIF1AD, EIF2AK2, EIF2S2, EIF3B, EIF3M, EIF4G1, EIF5A, ELL2, ELMO2, ELP1, EMC9, EMD, EME1, EMP1, EMSY, ENAH, ENDOV, ENOSF1, EPG5, EPS15, ERAP1, ERBB2, ESRRA, ESYT1, ETHE1, ETV3, EWSR1, EYA4, FAH, FAHD2B, FAM111A, FAM133B, FAM135A, FAM193B, FAM219B, FAM3A, FANCE, FBRSL1, FBXO41, FBXO44, FBXO7, FBXW2, FBXW5, FCF1, FDPS, FDXR, FHIP2B, FIBCD1, FIRRM, FKBP7, FKTN, FLAD1, FLYWCH1, FMNL1, FMR1, FN1, FNBP1, FNBP1L, FOXJ3, FOXM1, FPGS, FUBP1, FUOM, FUS, FUT6, FXR1, G3BP1, GADD45B, GALE, GALNS, GAPDH, GAS2L1, GATAD2A, GBA1, GBA2, GBF1, GCDH, GCNT2, GEN1, GHDC, GIGYF1, GIT2, GLB1L, GLMN, GLS, GMEB2, GMIP, GMPPA, GMPR2, GNPTAB, GOLGB1, GOSR2, GPANK1, GPR137, GPS1, GPX1, GPX8, GRAMD2B, GRK6, GSDMD, GSN, GSTM4, GSTO2, GTF2H3, GTF2IRD1, GTF3C2, GTPBP3, HAGHL, HARS2, HAT1, HAX1, HCFC1, HCFC1R1, HCN3, HDAC4, HDHD5, HERC1, HERC4, HEXD, HEXIM2, HIGD1A, HINFP, HMG20B, HMGB2, HMGCS1, HMGN1, HNRNPA3, HNRNPC, HNRNPH1, HNRNPM, HNRNPUL1, HOMER2, HOOK2, HOXC6, HP1BP3, HPS4, HSD3B7, HSPBP1, HSPG2, HTATSF1, HYAL3, HYLS1, ID1, IFFO1, IFI16, IFNAR2, IFT122, IFT56, IKBKE, IL15RA, IL17RC, IL17RE, IL18, IL18BP, IL20RB, IL32, ILK, IMMT, IMP4, INAVA, ING5, INO80E, INPP5E, INPP5J, INPPL1, INTS13, INTS14, INTS3, IRF3, IRF7, ISCU, ISOC2, ITPA, JOSD2, KAT8, KBTBD4, KCNMA1, KCNN4, KCTD3, KDM1A, KIF22, KIF2C, KIRREL1, KLHDC3, KLHL20, KMT2A, KMT5C, KRABD3, KRT8, LAMB1, LAS1L, LDAF1, LDLRAP1, LETMD1, LIG1, LLGL1, LMF2, LRBA, LRRC14, LSM14B, LSS, LTB4R2, LTBP1, LTBP4, LY6K, LYPLA2, LYPLAL1, MAD1L1, MAN2B1, MAN2C1, MANEAL, MAP4, MAP7D1, MAPK8IP3, MAPKAPK2, MAPKAPK5, MARK3, MAST2, MBD1, MBD5, MBTD1, MCM4, MCM8, MEAK7, MECR, MED11, MED13L, MED15, MED6, MELTF, MEPCE, METAP1D, METTL15, METTL26, METTL6, MFF, MFSD1, MFSD11, MGRN1, MIB2, MIEF1, MIS12, MKNK2, MKX, MLST8, MMS19, MORF4L2, MOV10, MPDU1, MPHOSPH9, MPV17, MRE11, MROH1, MRPL40, MRPL52, MRPL55, MRPS11, MRPS12, MRPS21, MRPS34, MSH5, MSH6, MSL1, MTCL1, MTERF2, MTERF3, MTIF3, MTM1, MTRFR, MTSS2, MTUS1, MUC1, MUS81, MYC, MYCBP2, MYL5, MYLK, MYNN, NAA35, NADK, NANS, NAT9, NAXD, NCAPH, NCAPH2, NCBP1, NCOA6, NCOR2, NDE1, NDOR1, NDUFA2, NDUFAF6, NDUFB9, NDUFS7, NFKB1, NFKB2, NFKBIB, NFYC, NIF3L1, NISCH, NKD2, NKX2-5, NLRX1, NMB, NME4, NME6, NNT, NOLC1, NOP16, NOXA1, NPR2, NR1H3, NR2C1, NSUN6, NT5C, NT5C2, NUDT16L1, NUDT4, NUP43, NUP62, NUP88, NUPR1, NUSAP1, NXPE3, NXPH4, OAZ2, ODF2, OGFOD2, OGT, ORC3, OSBP2, OSBPL2, OSBPL3, OSBPL6, OSBPL7, OSGEPL1, P4HA2, PAPPA, PAQR4, PBRM1, PCED1A, PCM1, PCNP, PCNX1, PCNX3, PCOLCE, PDCD10, PDCD4, PDCD6IP, PDIA4, PES1, PEX16, PEX5, PFKFB4, PGBD2, PGS1, PHACTR4, PHF19, PHF6, PHOSPHO1, PHRF1, PIAS2, PIGL, PIH1D1, PITPNM1, PKMYT1, PKN3, PKNOX1, PLAA, PLAGL1, PLCD3, PLCG1, PLD3, PLEKHA6, PLEKHH3, PLEKHJ1, PLPP2, PLPP5, PLPPR2, PML, PMS2, PNISR, PNPLA2, POLD1, POLD2, POLM, POLR2H, POLR3C, POLRMT, POP5, POU6F1, PPIA, PPIE, PPIF, PPOX, PPP2R2A, PPP3CB, PPP4C, PPP4R3B, PPP6R3, PRDM4, PRELID1, PRELID2, PREX1, PRIMPOL, PRKAG2, PRMT7, PRMT9, PROSER3, PRP4K, PRPF38A, PRR13, PRR7, PRUNE1, PRXL2B, PSG5, PSIP1, PSMC5, PSMD13, PSME2, PSMF1, PSPH, PSRC1, PTBP2, PTMS, PTOV1, PTPMT1, PTPN11, PTPN6, PUS7, PUSL1, QKI, QPRT, R3HDM2, RAB1B, RAB29, RAB34, RAB40B, RAB4A, RABL2A, RACGAP1, RAD9A, RALGAPB, RALGDS, RANGRF, RAP1GDS1, RASAL2, RASIP1, RASSF7, RAVER2, RBBP5, RBCK1, RBFOX2, RBM26, RBM27, RBM3, RBM39, RBM48, RBM5, RBMS1, RCBTB1, RECQL, RECQL4, RECQL5, REPIN1, RETREG2, REX1BD, RFC2, RFX5, RGS14, RGS3, RHBDL1, RHEBL1, RHOT2, RIMKLB, RIPOR1, RMND5B, RMP64, RNF111, RNF167, RNF181, RNF213, RNF216, RNF41, RNF44, RNF8, RNH1, ROGDI, RPL10, RPL11, RPL15, RPL27, RPL28, RPL32, RPL36, RPL41, RPP21, RPS27A, RPS6KA4, RPUSD1, RRAD, RRP1, RSRC2, RTCA, RTEL1, RUSC1, RUVBL2, RXRB, S100A6, SART1, SART3, SAT1, SCAF4, SCMH1, SCNN1A, SCYL1, SDAD1, SDC1, SDCCAG8, SEC13, SEC14L1, SEC16A, SEC22C, SEC23IP, SEC63, SEL1L, SELENBP1, SEMA4C, SERBP1, SERPINB8, SET, SETD5, SETD6, SETD9, SETMAR, SF3B2, SFMBT2, SGSM3, SH2B1, SH3BP5L, SH3TC1, SHARPIN, SHFL, SHMT2, SHOX2, SIRT2, SIVA1, SKIC8, SKIL, SKP2, SLC16A5, SLC25A3, SLC25A39, SLC25A45, SLC26A11, SLC26A6, SLC29A2, SLC35A2, SLC35H1, SLC37A1, SLC38A9, SLC39A13, SLC39A7, SLC3A2, SLC44A1, SLC49A3, SLC52A2, SLC66A1, SLC67A2, SLC7A1, SLC9A5, SLIRP, SLTM, SMARCA1, SMARCC2, SMC2, SMC4, SMG1, SMG7, SMOX, SMPD2, SMTN, SNRNP70, SNRPD1, SP3, SPATA6, SPINDOC, SPNS1, SPOPL, SPPL2B, SPRTN, SRP19, SRRM1, SRRT, SRSF10, SRSF11, SRSF2, SSBP2, SSBP4, SSR4, SSRP1, ST6GALNAC4, ST7L, STAC, STARD3, STIL, STK11IP, STOML1, STRN4, STUB1, STX3, STX4, STXBP4, SUGP2, SULT1A2, SUPT20H, SUPT5H, SURF4, SWI5, SYMPK, SYNM, SYNRG, SZRD1, TACC2, TAF1C, TARBP2, TARDBP, TASOR, TATDN3, TBC1D7, TCEA2, TCF19, TCF20, TCF4, TCIRG1, TCOF1, TCTN2, TECR, TELO2, TENT2, TENT4B, TEPSIN, TERF2, TFCP2, TFDP1, TFE3, TGFBR3L, TGIF1, THBS3, THOC1, THOC2, THOC5, THRA, THRAP3, TIAL1, TICRR, TIMM10, TJAP1, TKFC, TLCD5, TLE4, TM2D2, TM7SF3, TMCC1, TMCO6, TMEM107, TMEM131L, TMEM132A, TMEM139, TMEM147, TMEM14C, TMEM164, TMEM183A, TMEM184B, TMEM214, TMEM218, TMEM234, TMEM259, TMEM263, TMEM268, TMEM39A, TMEM39B, TMEM53, TMEM80, TMEM94, TMUB2, TMX2, TNFAIP2, TNFSF13, TNK1, TNPO2, TOM1L1, TONSL, TOP2B, TOP6BL, TOPBP1, TRABD, TRADD, TRAF4, TRAF7, TRAPPC2L, TRAPPC3, TRIM2, TRIM26, TRIM28, TRIM52, TRIML2, TRIP12, TRIT1, TRMT10B, TRMT13, TRMU, TROAP, TSC2, TSC22D3, TSC22D4, TSEN34, TSLIG1, TSLIG2, TSPAN15, TSPAN17, TSPYL2, TSSC4, TTC39A, TTC9C, TTF2, TUBB6, TUBG1, TUBG2, TUBGCP3, TUBGCP5, TWNK, TYK2, UBALD1, UBE2D3, UBE2J1, UBE3B, UBR3, UBR4, UCK1, UCKL1, UFM1, UNC13D, UNC45A, UNC50, UNG, UPF3A, UPP1, URM1, UROD, USF2, USP36, USP40, VAMP1, VARS2, VEGFB, VEZF1, VGLL3, VGLL4, VPS18, VPS39, VPS8, VPS9D1, VWA5A, VWA8, WASHC2C, WDR13, WDR4, WDR83, WDR91, WDSUB1, WRNIP1, WSB1, WWC1, XPO6, YWHAZ, YY1AP1, ZBED5, ZBTB18, ZBTB35, ZBTB38, ZBTB44, ZC3H11A, ZC3H14, ZCCHC10, ZDHHC11B, ZDHHC12, ZDHHC16, ZDHHC23, ZDHHC4, ZDHHC6, ZFAND2B, ZFAND6, ZFP64, ZFP69, ZGPAT, ZMYM1, ZMYM2, ZMYND8, ZNF106, ZNF142, ZNF177, ZNF180, ZNF181, ZNF185, ZNF20, ZNF205, ZNF224, ZNF226, ZNF26, ZNF276, ZNF302, ZNF316, ZNF335, ZNF346, ZNF37A, ZNF384, ZNF419, ZNF430, ZNF446, ZNF45, ZNF513, ZNF544, ZNF559, ZNF618, ZNF672, ZNF692, ZNF707, ZNF776, ZNF789, ZNRD2, ZSCAN16, ZSCAN32, ZSCAN5A, ZSWIM8, ZWILCH, ZWINT, ZZEF1

Column: 41467_2024_49573_MOESM3_ESM.xlsx-A5SS-Splicing_Events_Affected_by_SmD2_Knockdown_in_rMAT_Analysis_Alternative_5_Splice_Site_A5SS_two-sided_likelihood_ratio_tests
Genes (1096): AAGAB, AAMP, ABCC10, ABCD4, ABCG1, ACAP3, ACBD5, ADAM15, ADAT2, ADCY9, ADD1, ADGRG1, ADRM1, AFG2B, AGPS, AIMP1, AIRIM, AK2, AKAP8L, AKR1B1, AKT1S1, ALCAM, ALDH18A1, ALG13, ALG9, ALKBH6, AMACR, ANAPC1, ANAPC11, ANAPC15, ANAPC16, ANAPC7, ANK3, ANKLE2, ANKRD10, ANKRD28, ANKRD29, ANKRD54, ANKS6, ANKZF1, ANO8, ANXA11, AP1G2, AP4M1, APBA3, APEX1, APOOL, AREL1, ARHGAP11A, ARHGDIA, ARHGEF39, ARHGEF7, ARIH2, ARL6IP4, ARPC2, ARPC4, ARSA, ASAP3, ASCC2, ASCC3, ASPHD1, ASTN2, ATAT1, ATF6B, ATG4B, ATM, ATP5MC3, ATP5MF, ATP5PF, ATP6V1G2, ATP8B3, ATXN2L, ATXN7L1, AURKA, AURKAIP1, AURKB, B4GALNT1, B9D1, BANF1, BAX, BAZ1B, BBS7, BBX, BCAR1, BCCIP, BCL2L1, BCL2L12, BCL3, BCLAF3, BCS1L, BDNF, BET1L, BICD1, BICD2, BIRC6, BLTP1, BLTP2, BORCS8, BRAF, BRCA1, BRD7, BRF1, BRPF1, BSG, BTF3, BZW2, C12orf57, C18orf21, C19orf44, C19orf47, C1RL, C1orf122, C2, C21orf58, C2CD3, C2orf42, C5orf22, CAAP1, CACNB1, CACTIN, CALD1, CAMK2G, CANT1, CARD8, CARS1, CASP8AP2, CASZ1, CBARP, CC2D1B, CCDC12, CCDC14, CCDC22, CCDC32, CCDC57, CCDC78, CCDC88A, CCNL2, CCNT2, CCPG1, CCT8, CD58, CD70, CDCA2, CDCP1, CDK11A, CDK12, CDK18, CDK5RAP3, CDKN2AIP, CDKN2B, CDON, CENATAC, CENPK, CENPO, CENPT, CENPW, CENPX, CEP131, CEP152, CEP170, CEP57L1, CEP70, CEP95, CERS1, CERS5, CHAC2, CHD2, CHD3, CHD4, CHLSN, CHMP2A, CHST12, CHUK, CKAP2, CLASRP, CLPTM1L, CNBP, CNKSR1, CNN2, CNOT1, CNOT4, CNOT6, CNOT7, CNOT8, CNPY2, CNPY3, CNST, CNTROB, COA1, COG5, COL16A1, COMMD5, COMMD8, COPS7A, CORO6, COX14, CPEB3, CPNE1, CPSF1, CPSF7, CPT1B, CPT2, CREB3L4, CREBZF, CREM, CRK, CRLS1, CROCC, CRY1, CSGALNACT1, CSNK1D, CSPP1, CTDSP2, CTIF, CTNND1, CTSL, CUL4B, CUL7, CXXC1, CYBC1, DALRD3, DAP3, DBI, DBNDD2, DCAF1, DCAF11, DCLRE1C, DCPS, DCUN1D4, DCUN1D5, DDR2, DDX11, DDX17, DDX39A, DDX41, DDX55, DEDD, DEF8, DENND4A, DFFA, DGKZ, DHCR7, DHPS, DHX29, DHX40, DICER1, DIP2A, DLG4, DMAC2, DNAAF19, DNAJB12, DNAJC17, DNPH1, DOCK7, DOCK9, DPAGT1, DPH2, DPH7, DPP7, DRC4, DRG2, DROSHA, DSE, DSP, DTNBP1, DTYMK, DUS1L, DVL1, DYRK1A, E2F6, E4F1, ECHDC1, EEF1AKMT2, EEF1D, EHBP1L1, EHHADH, EHMT2, EIF1AD, EIF2AK1, EIF2B5, EIF2D, EIF4B, EIF4G3, ELAC2, ELL2, ELMOD3, ELOB, ELOC, ELP1, ENG, ENO1, ENO3, ENOPH1, ENSA, ENTR1, ENY2, EOLA2, EPB41L2, EPS15, ERBB3, ERCC1, ERLIN1, ESPL1, ETF1, ETFRF1, EVPLL, EWSR1, EXOSC1, EXOSC10, EXOSC2, EYA4, EZH1, EZH2, FAAP100, FAAP20, FAHD2A, FAM149B1, FAM193B, FAM199X, FAM222B, FANCA, FASTKD1, FASTKD2, FASTKD4, FBRSL1, FBXL17, FBXO38, FBXW2, FIBP, FIGNL1, FKBP15, FLYWCH2, FNBP1, FPGS, FXN, GABPB1, GAK, GAPDH, GAPVD1, GART, GBA2, GBF1, GBP3, GCH1, GGCX, GGNBP2, GIGYF1, GIN1, GIT2, GNL3L, GOLGA3, GOLGB1, GON4L, GORASP1, GOSR1, GPN3, GPR107, GPR108, GPRC5C, GPX1, GRHL1, GRHPR, GTF3C1, GTF3C3, GTPBP2, GTPBP4, H2BC5, HACL2, HAT1, HAUS2, HAUS5, HDAC1, HDAC3, HEATR6, HECTD2, HELZ2, HERC4, HIP1, HIP1R, HK2, HMGA1, HMGCS1, HMGN1, HMGN3, HNMT, HNRNPC, HNRNPH1, HNRNPH3, HNRNPL, HPS1, HRAS, HS2ST1, HSD17B10, HSF1, HSPBAP1, HTATIP2, HYI, IDH3G, IFFO1, IFI44, IFI6, IFT43, IFT52, IFT81, IL17RC, IL1RAP, ILKAP, INCENP, INF2, INPP5K, INSIG1, INTS1, INTS10, INTS2, INTS6, IP6K2, IRF2BP2, IRF3, IRF7, ITPR1, ITPRID2, IVD, IVNS1ABP, JADE2, JMJD1C, JRK, JUP, KANSL1, KAT2A, KAT6B, KBTBD2, KBTBD4, KCTD13, KHSRP, KIAA2013, KIF13A, KIF18B, KIFC3, KIZ, KLC4, KLF6, KMT2A, KMT2D, KMT5B, KNOP1, KRT10, KRT80, L3HYPDH, LAMA3, LAMA4, LAMC2, LARP1, LARP4B, LARP7, LDAH, LDB1, LIAS, LINS1, LLGL2, LMBR1L, LPAR2, LRCH3, LSS, LTAP1, LTO1, LUC7L, LYSMD4, MACROH2A1, MAD2L2, MAEA, MAP1S, MAP3K10, MAP3K21, MAP4, MAP4K2, MAP4K4, MAPDA, MAPK9, MAPKAPK5, MAST3, MBD1, MBD4, MBTD1, MCAM, MCM3AP, MCM7, MCPH1, MCRS1, MDC1, MDM2, MECP2, MED8, MEN1, METTL21A, METTL25B, METTL26, METTL4, METTL5, MGAT1, MGAT4B, MIA2, MICA, MICAL2, MICAL3, MIEN1, MIER1, MITD1, MKNK2, MKRN1, MLF2, MLKL, MLX, MLXIPL, MMS19, MMS22L, MOCS2, MOGS, MOK, MORC2, MOV10, MPP3, MPRIP, MRAS, MROH1, MROH6, MRPL14, MRPL21, MRPL43, MRPL55, MRPS11, MRPS18A, MRPS27, MTCH1, MTF2, MTG2, MTIF2, MTIF3, MTMR12, MTRF1L, MUTYH, MVK, MYBBP1A, MYCBP2, MYD88, MYO9B, N4BP2L2, NAA16, NAA35, NAA60, NAPRT, NAT9, NCAPH2, NCBP2, NCBP3, NCK1, NCKAP5L, NCOA2, NCOR1, NCOR2, NDOR1, NDRG1, NDST1, NDST2, NDUFAF6, NDUFAF7, NDUFAF8, NDUFS5, NECAB3, NEDD1, NEIL1, NELFE, NETO2, NFIB, NFRKB, NID2, NIPBL, NKAPD1, NLE1, NME3, NME4, NME6, NMRAL1, NOL7, NOL8, NOLC1, NOP16, NOP2, NPL, NRG4, NRM, NRP1, NSD1, NSUN5, NT5DC2, NTMT1, NTPCR, NUB1, NUDCD2, NUDT1, NUDT15, NUP155, NUP210, NUP98, NUSAP1, NYAP2, OCIAD1, ODF2, OGA, OGFOD2, ORC1, ORC5, OS9, OSBPL10, OSBPL7, OTUD7B, OXLD1, OXNAD1, P3H1, P4HA2, PACRGL, PAIP1, PANK2, PAQR6, PARP2, PARP6, PCBP4, PCCA, PCID2, PCIF1, PCK2, PCM1, PCMT1, PDCD6, PDE4A, PDK2, PDS5B, PDXDC1, PER1, PEX5, PFDN6, PFKFB2, PGAP2, PGAP6, PGBD1, PGS1, PHETA1, PHF12, PHF8, PHRF1, PHYKPL, PIDD1, PIGBOS1, PIGW, PIKFYVE, PIP4P1, PITPNM2, PKM, PKP4, PLAUR, PLEC, PLEKHA1, PLEKHA5, PLEKHA8, PLEKHB2, PLEKHJ1, PLEKHM1, PLPP2, PLPP5, PLXND1, PML, POFUT2, POLL, POLM, POLR3H, POMT2, PON2, PPARD, PPCS, PPFIA1, PPHLN1, PPIA, PPIH, PPIL2, PPP1CC, PPP1R37, PPP1R8, PPP1R9A, PPP2R5C, PPP3CB, PPP4R3A, PRC1, PRDX1, PRELID3A, PRKAA1, PRKAG2, PRKAR1A, PRKAR2A, PRKD2, PRKRA, PRPF40A, PSMC3IP, PSMD10, PSMD4, PSME4, PSMF1, PSMG1, PTHLH, PTK2, PTP4A1, PTPN2, PUM1, PUM2, PUS3, PVR, PXN, PYCR1, QSER1, QTMAN, R3HDM1, RAB17, RAB24, RAB29, RAB31, RAB34, RAB5IF, RABGGTA, RABL2B, RACGAP1, RAD52, RAET1E, RAI14, RANBP3, RANGAP1, RBBP5, RBBP6, RBL1, RBM19, RBM39, RBSN, RC3H2, RDX, RECQL, RECQL4, REXO1, RGL2, RHBDD3, RMND1, RMND5B, RMP64, RND3, RNF149, RNF167, RNF207, RNF213, RNF214, RNF220, RNF31, RNF40, RNF7, RNPEP, RPA2, RPAIN, RPGRIP1L, RPL15, RPL17, RPL26, RPL38, RPL8, RPP30, RPP38, RPRD2, RPS14, RPS15A, RPS16, RPS6KA4, RSPRY1, RTEL1, RTL8A, RUMY2, RWDD3, SACK1H, SANBR, SAP30BP, SAT2, SCN1A, SCNM1, SDR39U1, SELENOS, SEMA4B, SERPINB1, SERPINB6, SETD9, SETDB1, SETX, SF1, SFPQ, SFSWAP, SFXN1, SFXN4, SH2B1, SH2D3A, SH3RF2, SH3TC1, SHARPIN, SHROOM1, SIGMAR1, SIK3, SIKE1, SIRT7, SKA2, SLC10A3, SLC11A2, SLC16A3, SLC22A23, SLC25A11, SLC25A14, SLC25A19, SLC25A35, SLC25A39, SLC26A6, SLC29A2, SLC2A6, SLC33A1, SLC38A1, SLC39A3, SLC41A2, SLC41A3, SLC4A7, SLC50A1, SLC67A2, SLC6A15, SLC6A6, SLC75A1, SLC8B1, SLC9A7, SLMAP, SMARCA1, SMARCB1, SMARCC2, SMC4, SMG7, SMPD4, SMS, SMUG1, SNAPC5, SNUPN, SNW1, SNX11, SNX18, SNX19, SP100, SPECC1, SPHK1, SPIDR, SPIN2B, SPPL2B, SPSB2, SPSB3, SPTBN1, SREBF1, SRPK2, SRPRA, SSH1, SSR3, ST6GALNAC6, ST8SIA4, STAMBP, STARD3, STARD4, STAT2, STAT6, STIL, STK25, STK36, STRA6, STRIP2, STX10, STX6, STYXL1, SUGP2, SULT1A1, SULT1A2, SUMO1, SUN2, SYNCRIP, SYNJ2, TACC1, TACC2, TADA2A, TADA3, TAF1C, TAF6, TAGLN, TANGO2, TANK, TAOK3, TAPBP, TARBP2, TATDN1, TAX1BP1, TBC1D20, TBC1D25, TBC1D7, TBC1D8, TBCE, TCEAL1, TCF25, TCF3, TDRKH, TFAP2A, TGDS, TGM2, THAP4, THRA, THRB, THTPA, THUMPD1, THUMPD2, THYN1, TIA1, TIAM1, TIMCC, TJP1, TK1, TLE2, TM9SF1, TMC7, TMCO4, TMED4, TMEM107, TMEM120A, TMEM126B, TMEM139, TMEM150A, TMEM161B, TMEM164, TMEM177, TMEM185A, TMEM201, TMEM205, TMEM218, TMEM230, TMEM231, TMEM243, TMEM254, TMEM259, TMEM267, TMEM68, TMEM80, TMEM9, TMEM92, TMEM94, TMPRSS3, TNFRSF10B, TNKS2, TNS2, TOGARAM1, TOM1L1, TOMM5, TOP3B, TPD52L1, TPGS2, TPM1, TPM2, TPRKB, TRAFD1, TRAPPC2, TRAPPC2L, TRAPPC3, TRAPPC4, TRAPPC5, TRERF1, TRIM33, TRIM37, TRIM41, TRIM5, TRIM7, TRIO, TRIP13, TRIQK, TRMT1, TRMT2A, TRMT6, TRNT1, TRPT1, TSEN15, TSLIG1, TSR2, TTC19, TTC23, TTPAL, TUBG2, TUBGCP3, TUFM, TXLNA, TXNIP, TXNRD1, TYMP, U2AF1L4, UBAP2L, UBE2D3, UBE2E1, UBE2J2, UBE2T, UBE3B, UBE4A, UBL7, UBR5, UBXN1, UCKL1, UFM1, ULK3, UPF1, UPP1, UPRT, UQCR10, USP18, USP19, USP37, USP43, USP48, USP5, USP54, USP9X, USPL1, UXT, VAC14, VDAC2, VEGFA, VIT, VPS11, VPS18, VPS28, VPS33B, VPS50, VPS52, VTI1A, WARS2, WDR19, WDR26, WDR4, WDR46, WDR53, WDR55, WDR59, WDR74, WDR89, WIPI2, WWC1, WWC2, XPA, XPO6, XPO7, XRRA1, YAP1, YBX3, YIPF5, YPEL5, ZBTB17, ZBTB21, ZBTB25, ZBTB35, ZC3HAV1, ZC3HAV1L, ZCCHC14, ZCCHC9, ZDHHC6, ZFP1, ZFP36L1, ZFP62, ZFX, ZFYVE27, ZGPAT, ZHX3, ZMYM5, ZNF148, ZNF184, ZNF189, ZNF213, ZNF248, ZNF266, ZNF280D, ZNF397, ZNF41, ZNF414, ZNF512B, ZNF518A, ZNF519, ZNF544, ZNF644, ZNF646, ZNF652, ZNF664-RFLNA, ZNF674, ZNF740, ZZEF1

Column: 41467_2024_49573_MOESM3_ESM.xlsx-MXE-Splicing_Events_Affected_by_SmD2_Knockdown_in_rMAT_Analysis_Mutually_Exclusive_Exons_MXE_two-sided_likelihood_ratio_tests
Genes (177): AARSD1, ACAA2, ACAD9, ACP1, ADIPOR2, ADPGK, ALDOA, ALKBH3, ANAPC16, ATP13A3, ATP5PD, AUP1, B4GALT1, BFAR, C12orf75, C15orf40, C1orf35, CAMTA2, CARD19, CCT4, CD58, CDA, CDC23, CENPO, CENPS-CORT, CEP250, CFAP298-TCP10L, CHRNA9, CHURC1-FNTB, CKLF-CMTM1, CLMB, CNIH1, COPG1, COPS6, COPZ2, COQ9, COX14, CRCP, CRIP1, CTNNA1, CTSC, CUTC, DAGLB, DCAF11, DCTN6, DDR2, DIP2B, DNAJC15, DPM2, DYNC1H1, DYNC2I2, EDC4, EIF4A2, EPOR, ERH, FARSB, FLYWCH1, FLYWCH2, GGCT, GNB2, GNL3, GPATCH2, GSTP1, GTF2H4, HAT1, HDAC10, HDDC2, HECTD2, HIGD1A, HIKESHI, HMGN5, HNRNPA1L2, HSPE1-MOB4, ISOC2, ITGA5, KARS1, KCNH5, KCTD20, KGD4, KHDC4, KLC1, KLHDC3, KYNU, LBHD1, LGALS1, MAGOH, MARF1, MATR3, MBD1, METTL2B, MPDU1, MRPS11, MRPS15, MRPS25, MSN, MYDGF, NBPF1, NBPF19, NDUFS8, NIPA2, NME1-NME2, NOP58, NUP62, OSTM1, PDAP1, PHGDH, PIEZO1, PIGF, PIGT, PIP4K2B, PNPO, POLR2G, PPP1R16A, PPP2R5C, PSMB3, PSMB4, PSMB7, PSMD9, PTDSS2, PUS1, RABEP2, RABGGTB, RAD1, RASIP1, RBM39, REXO2, RFFL, RNF13, RNF181, RNF19B, RPL27A, RPS10-NUDT3, RPS18, RPS2, RPS25, RWDD4, SAAL1, SBNO1, SCARB1, SELENOF, SERPINB8, SF3B3, SHPK, SIN3A, SLC25A32, SMARCE1, SNAPIN, SP3, STAC, STX6, SURF6, TAF13, TBC1D7-LOC100130357, TCTN1, TEAD1, TIGAR, TIMMDC1, TMED10, TMEM106B, TMEM141, TMPO, TNFRSF10B, TPX2, TRIM25, TRIM27, UBE2J2, URGCP, VHL, VTI1B, WDR3, WDR43, WDR75, YIF1A, ZBTB35, ZCCHC9, ZNF146, ZNF687

Column: 41467_2024_49573_MOESM3_ESM.xlsx-RI-Splicing_Events_Affected_by_SmD2_Knockdown_in_rMAT_Analysis_Retained_Intron_RI_two-sided_likelihood_ratio_tests
Genes (526): AAMP, ABCD4, ABCF3, ABI2, ACADVL, ACBD5, ADAR, ADARB1, ADAT1, ADD3, ADRM1, AEBP2, AHCY, AK1, AKAP8L, AKR1A1, AKR1B1, ALDH18A1, ALG9, ALKBH6, AMACR, AMBRA1, AMDHD2, AMPD2, ANK3, ANKRD13B, ANKRD54, ANKS6, ANO8, AP1G2, APBA3, APEH, APOO, ARHGDIA, ARHGEF18, ARID5A, ARL6IP4, ARRB2, ARRDC1, ARSA, ASCC2, ASTN2, ATG4B, ATP11B, ATP5F1D, ATP5IF1, ATP5MC3, ATXN2L, AURKAIP1, B4GALNT1, BAD, BAIAP2, BBS7, BCKDK, BCL3, BET1L, BHLHE40, BICD1, BICD2, BRPF1, BTBD3, C18orf21, C5orf24, C8orf33, CAD, CAMK1, CANT1, CARS1, CC2D1A, CCDC125, CCDC14, CCDC78, CCDC88A, CCDC88B, CCN5, CCNDBP1, CCNL2, CCNT2, CCPG1, CDCA2, CDIN1, CENPT, CEP131, CEP95, CFAP298, CHD4, CHLSN, CHMP2A, CHMP7, CHRD, CHTF18, CIAO1, CLPTM1L, COASY, COMMD4, COQ6, COXFA4L3, CPSF1, CPSF7, CPT1B, CRACR2B, CREBZF, CRIP2, CRY1, CSNK1G2, CSTPP1, CTDSPL, CTNNB1, CUL9, CUTA, DAB2IP, DALRD3, DCAF1, DDIT3, DDX11, DDX39A, DDX41, DDX55, DELE1, DFFA, DGKA, DGKZ, DHRS12, DMAP1, DMTF1, DMXL1, DNAH2, DNAJB2, DNAJC10, DNAJC4, DNHD1, DPAGT1, DPF2, DPH7, DPP7, DUS1L, DUSP22, DVL3, ECH1, EEF1B2, EIF3B, EIF5A, ELAC2, ELOB, EMD, EML2, EMP1, ENDOV, ENG, ERBB2, ERLIN1, EXOSC1, EXOSC2, FAM135A, FAM219B, FBRSL1, FDPS, FIBP, FIGNL1, FLAD1, FLII, FLYWCH1, FMNL1, FN1, FXR1, GADD45B, GCH1, GCNT2, GGA1, GIGYF1, GMPR2, GOLGA8B, GORASP1, GPR108, GPR135, GPS1, GPX1, GRIP2, GSDMD, GSTK1, GSTM4, GSTZ1, HACL2, HAT1, HCFC1R1, HDAC8, HDHD5, HELZ2, HEMK1, HEXD, HIP1, HLA-E, HMGN1, HMGN3, HNRNPL, HNRNPLL, HNRNPM, HOXA1, HRAS, ID1, IDH3G, IFFO1, IGF1R, IL32, ILK, IMP4, ING5, INPPL1, INTS1, IP6K2, IRF3, IRF7, ISYNA1, JRK, KAT8, KIF18B, KIF22, KIFC2, KLHDC3, KMT5C, KRIT1, KRT80, KXD1, LMBR1L, LPAR2, LPCAT3, LTBP4, LTO1, LYPLA2, MAD2L2, MAP3K12, MAP4K2, MAP7D1, MAPK8IP3, MAPKAPK5, MBD1, MCM4, MCM7, MDC1, MECP2, MED8, METAP1D, METTL17, METTL5, MFSD11, MGAT4B, MGRN1, MICALL2, MIDEAS, MIEN1, MIER1, MIS12, MITD1, MKNK2, MLF2, MMS19, MOGS, MPDU1, MRFAP1, MROH1, MRPL52, MRPL55, MRPS12, MRPS18A, MRPS21, MSH6, MTCH1, MTMR3, MYBBP1A, MYEOV, NAPRT, NCBP3, NCDN, NDOR1, NDUFS2, NECAB3, NFATC4, NFKB2, NFRKB, NID2, NIPBL, NOP14, NOP16, NPR2, NR1H3, NRBP2, NSD1, NSMCE1, NSUN5, NT5C2, NT5DC2, NTHL1, NUP210, NVL, NXPH4, ODR4, OGT, OSBPL6, OSBPL7, OXLD1, OXSM, PABPN1, PAQR6, PCOLCE, PCSK7, PDCD2, PGAP6, PGS1, PHF6, PHF8, PHYKPL, PIDD1, PIGL, PLCB3, PLCG1, PLEKHJ1, PNPLA2, POFUT2, POGLUT1, POLR1H, POLR2J, POLR3C, PPAN, PPIA, PPOX, PPP1CC, PRKAG2, PRKAR2A, PRKD2, PRP4K, PRPF40A, PSMC5, PSMD13, PSME1, PSPC1, PTPMT1, R3HDM2, RAB1B, RAB24, RAB29, RAB34, RABGGTA, RAD23A, RAET1G, RANGRF, RASSF7, RBL1, RBL2, RBM10, RBM27, RBM39, RBM48, RBM5, RECQL, RECQL4, REPIN1, RETREG2, REX1BD, REXO1, RGL2, RGS14, RHBDD3, RHBDL1, RHOT2, RIMKLB, RMND5B, RND3, RNF167, RPL15, RPL17, RPL28, RPL31, RPL41, RPL8, RPRD2, RTL8A, RUSC1, SAFB2, SAT1, SCYL1, SDF4, SEC14L1, SETD5, SETD6, SETMAR, SFPQ, SFXN4, SGSM2, SGSM3, SH2D3A, SHARPIN, SHROOM1, SIGIRR, SIRT7, SKP1, SLC10A3, SLC25A1, SLC25A11, SLC25A3, SLC25A35, SLC25A39, SLC29A2, SLC30A7, SLC33A1, SLC39A13, SLC39A7, SLC41A3, SLC75A1, SLC8B1, SLC9A7, SLTM, SMARCD3, SMOX, SMPD2, SNW1, SOD2, SPDL1, SPIN2B, SPNS1, SPPL2B, SPRTN, SPSB2, SREBF1, SRRM1, SRRT, SRSF1, SRSF10, SRSF11, SRSF2, SSBP4, SSR4, SSRP1, STARD3, STAT2, STIL, STK38L, STOML1, STX10, STX4, SULT1A1, SULT1A2, SYNM, TAF1C, TARDBP, TBC1D20, TCEA2, TCF19, TCF3, TCIRG1, TDRKH, TECR, TEPSIN, TFAP2A, TGOLN2, THAP7, THUMPD1, THUMPD2, THYN1, TIA1, TIMCC, TLCD5, TMCO6, TMEM120A, TMEM134, TMEM147, TMEM150A, TMEM205, TMEM218, TMEM231, TMEM234, TMEM80, TMEM9, TMEM94, TMUB2, TNFAIP2, TNFRSF10B, TP53, TPM2, TRIM13, TRIM28, TRIP12, TRMO, TRMT1, TRMT2A, TROAP, TSC2, TSLIG2, TSPYL2, TSSC4, TTC14, TTC9C, TUBG1, TUBG2, TYMP, UCKL1, ULK3, UNC119, UPF3A, URM1, USF2, USP21, USP45, UXT, VAMP1, VPS28, VWA7, WDR13, WDR74, ZBED11, ZBTB35, ZC3H11A, ZDHHC21, ZFP36L1, ZFP62, ZMYM2, ZMYM5, ZNF160, ZNF26, ZNF266, ZNF346, ZNF384, ZNF512B, ZNF519, ZNF747, ZNRD2, ZSWIM8

Column: 41467_2024_49573_MOESM4_ESM.xlsx-Sheet1-Unnamed_3
Genes (340): ABHD12B, ABO, ACOD1, ACTB, ADGRL2, AHDC1, AKTIP, ALB, ANKRD36C, ANKRD7, AP1M1, ARHGAP26, ARHGEF35, ARL17B, ARSJ, ASAP2, ASH1L, ATIC, ATP2A3, ATR, ATRX, AZGP1, BCR, BEGAIN, BEX5, BLMH, BNC2, BRCA2, BTG4, C18orf63, C1S, C20orf96, CACNA2D4, CALML5, CAMKK1, CAPN3, CARMIL2, CASP14, CAT, CCDC102B, CCDC144A, CCDC88A, CCDC88C, CCDC9B, CD55, CDC20B, CDC25A, CDH4, CDSN, CEP170B, CEP350, CHEK2, CHMP1A, CHORDC1, CHPF, CILP, CKB, CLASP2, CLINT1, CLIP1, CLMP, CLTB, CMTR2, CNGA4, CNTN5, COPS7B, CPAP, CPT2, CRLF3, CRYBG3, CSNK2A2IP, CSRNP3, CSTA, CTAGE6, CTSD, CTTNBP2, CYP39A1, DBN1, DCC, DCLRE1C, DDO, DDX25, DDX3X, DEFA3, DENND1A, DHX29, DIAPH2, DMPK, DNAH12, DNAH8, DOCK3, DOK5, DOP1A, DPP6, DST, DUSP8, DYNC1LI2, DYNC2LI1, E2F8, EEF1A1, EFCAB6, EFHB, EFHD1, EHD1, EIF2D, EIF3C, EIF3G, EML6, EP300, EPB41L2, EPB41L3, EPHA3, EPHA5, ERCC3, ERCC6L2, ERMAP, ESCO1, ESCO2, ESF1, ESR1, ETAA1, EYA3, F13B, F9, FADS2, FAM117B, FAM133A, FAM162A, FAM184A, FAM186A, FAM187B, FAM234A, FAM76B, FAR2, FAT4, FBXO34, FCGR2C, FLG, FRMD4A, FSIP1, FSIP2, GALNT2, GAPDH, GFAP, GGCT, GJA4, GLS, GP5, GRID2, GRN, H1-2, H2AJ, H2BC18, H4C11, HECTD1, HLA-DPB1, HLTF, HMGA1, HSPH1, HYDIN, IFI44, IGFBP6, IGSF10, INTS2, IRAG2, JAZF1, JCHAIN, JMJD1C, JUP, KCNB1, KCNH2, KCNMB3, KCTD8, KHDRBS3, KIF5B, KNOP1, KNSTRN, KTN1, LAMA5, LAMC2, LAMC3, LDHA, LGR5, LMNA, LMOD1, LNPEP, LOXL2, LRR1, LRRK2, LY6D, LYZ, MACF1, MAP3K4, MAP4, MAPKAP1, MCPH1, MCTP2, MICOS10-NBL1, MIPOL1, MOXD1, MPDZ, MROH8, MRPL18, MSH5, MSL3B, MUC5AC, MXRA5, MYO6, MYOM3, NDC80, NDUFB6, NES, NIN, NKD2, NKX2-5, NMNAT3, NOL8, OCEL1, OSBPL8, PABIR3, PACRG, PALM, PARD3B, PARP1, PARP4, PAX8, PCDH1, PCDH7, PDE11A, PDHA1, PDLIM7, PDPK1, PIKFYVE, PLEKHG7, PNPO, POFUT2, POLG, POLG2, POLR1A, PPFIA3, PPIL6, PRDX2, PRDX4, PRKACB, PRPF19, PRSS1, PRXL2B, PSG11, PSMA1, PTF1A, PTGIS, RAB3GAP1, RAPGEF2, RASA3, RASGRP2, RERE, RGS1, RHBDD3, RHEB, RIOX2, RNF130, RNF157, RNF20, RPL19, RPL29, RPL38, RPP30, RREB1, RTF1, RYR2, SART1, SASH1, SBF2, SCFD2, SCLT1, SCN8A, SDHAF3, SELENOO, SERPINB4, SETD1B, SHOC1, SLC6A16, SMOC2, SNRNP27, SNRPA, SNRPD2, SPATA7, SPECC1L, SPG7, SPINT1, SPRR1B, SPTBN1, SRM, SRSF1, STAU2, STUB1, SYT7, TACC2, TALDO1, TEX15, TGM1, TGM3, THOC2, TMEM147, TMEM260, TMPRSS15, TMTC3, TMX1, TPI1, TRAF3, TRIM35, TRO, TRPA1, TRPT1, TRPV4, TSHZ1, TSHZ2, TSN, TSSK2, TTN, TUBG2, TUFM, UBN2, UNC13A, UNC13C, USP10, UTP14A, UTY, VCL, VIM, VPS13D, VPS45, WNT5B, XIRP2, YKT6, YWHAZ, ZNF566, ZNF582, ZNF638, ZNF728

Column: 41467_2024_49573_MOESM6_ESM.xlsx-Fig_1d-Unnamed_1; 41467_2024_49573_MOESM6_ESM.xlsx-Fig_S1a-Unnamed_6
Genes (79): AQR, BCAS2, BUD31, CDC5L, CHERP, CRNKL1, CTNNBL1, DDX23, DDX39B, DDX42, DDX46, DDX5, DHX15, EFTUD2, EIF4A3, HNRNPA1, HNRNPA3, HNRNPC, HNRNPK, HNRNPM, HNRNPU, LOC102724594, MAGOHB, NCBP1, NCBP2, PCBP1, PHF5A, PLRG1, PPIH, PPIL1, PRPF19, PRPF3, PRPF31, PRPF38A, PRPF4, PRPF40A, PRPF6, PRPF8, PUF60, RBM17, RBM22, RBM25, RBM8A, RBMX, SF3A1, SF3A2, SF3A3, SF3B1, SF3B2, SF3B3, SF3B4, SF3B5, SF3B6, SNRNP200, SNRNP40, SNRNP70, SNRPA, SNRPA1, SNRPB, SNRPB2, SNRPD1, SNRPD2, SNRPD3, SNRPE, SNRPF, SNRPG, SNU13, SRSF6, TCERG1, THOC1, THOC2, THOC3, TRA2A, TRA2B, TXNL4A, U2AF2, U2SURP, USP39, XAB2

Column: 41467_2024_49573_MOESM6_ESM.xlsx-Fig_3d-Unnamed_2
Genes (8): BARD1, BRCA1, FANCA, FANCC, FANCD2, FANCG, FANCI, FANCL
